Paper: PMC11593866
Gene lists read by software from the paper's tables and supplementary files (Rummagene). Names were converted to human gene symbols, whatever the organism studied; row order is not kept.

Column: ijms-25-12037.nxml-Table_3-mAb
Genes (8): NCAM1 CD14 CD8A PTPRC CD4 CD34 GYPA CD19
